Source: Rummagene, which extracts columns of genes from supplementary tables. Genes are given as human symbols even where the study used another organism, and not in the table's order.

Genes (36): SERP1 FHL1 NMD3 TMEM38B SREK1 BBX PDIA5 DCTN4 ECE2 SNRPA CDT1 OGT ITGA4 TMEM39A GBP2 LBH C1orf35 PWWP3B HIPK2 TRA2A BNC2 ZBTB9 SMOX ARMC6 PNPLA6 PSIP1 MSTN PXN GULP1 MAPDA RAB23 RAB18 CCDC50 CHSY3 TTBK2 AMOTL1
Column: 9141343.f1.docx-0-Gene_Symbol
Caption: Figure S01: RNA integrity number (RIN) assessed by the electropherogram bioanalyzer for the (a) untreated young control cells, (b) SIPS control, and (c) TRF-posttreated SIPS cells. Figure S02: the specificity of primers assessed by (a–j) standard curve and melt curve analysis of each pair of primers and (k) agarose gel electrophoresis that was performed on the PCR products. Table S01: the complete list of 41 differentially expressed genes associated with stress-induced premature senescent control cells as compared to untreated young control cells (fold change < −1.5 or fold change > 1.5; p < 0.05). Table S02: the complete list of 905 differentially expressed genes associated with TRF-posttreated SIPS cells as compared to SIPS control cells (fold change < −1.5 or fold change > 1.5; p < 0.05)  Click here for additional data file

Paper: PMC6350575
